Paper: PMC1586028
Gene lists read by software from the paper's tables and supplementary files (Rummagene). Names were converted to human gene symbols, whatever the organism studied; row order is not kept.

Column: 1471-2105-7-330-S3.xls-Supplementary_Table_3-symbol
Caption: correlated with V$NFKAPPAB65_01 over 127 independent data sets is shown in Figure 5 and **Additional file 3**  Additional File 3List of genes that are highly correlated with V$NFKAPPAB65_01  Click here for file
Genes (45): EFNA1, NFKBIA, CXCL3, CXCL1, TNIP1, CBFA2T3, TNFAIP2, TRAF1, IFNGR2, IER3, BIRC3, IL6, TNFAIP8, STX4, BCL2A1, EHD1, SERPINB8, NFKBIE, CXCL5, CXCL8, NAV3, PTGS2, SDC4, ADORA2A, MSC, NFKB1, IFNAR2, SNAPC1, IL1B, RCAN1, IRF1, NFKB2, ICAM1, RELB, CCL20, PNRC1, PLK2, MAP3K8, SOD2, TNFAIP3, CCL2, BID, CXCL6, CXCL2, MAMLD1
